Paper: PMC13736632
Gene lists read by software from the paper's tables and supplementary files (Rummagene). Names were converted to human gene symbols, whatever the organism studied; row order is not kept.

Column: 41598_2026_62289_MOESM1_ESM.docx-3-Primers
Genes (8): LGR5, TLR3, LYZ, CHGA, MUC2, TLR4, SI, GAPDH
